Gene lists read by software from the paper's tables and supplementary files (Rummagene). Names were converted to human gene symbols, whatever the organism studied; row order is not kept.

Genes (7): MT-CO2, GRN, GAPDH, ACAN, IL1B, NOS2, COL2A1
Column: v1.xml-Table_1-Gene

Paper: PMC8138780
